Paper: PMC6973163
Gene lists read by software from the paper's tables and supplementary files (Rummagene). Names were converted to human gene symbols, whatever the organism studied; row order is not kept.

Column: PROS-80-214-s002.xlsx-Blad1-Unnamed_1
Caption: Supplementary information  Click here for additional data file
Genes (324): ABCB1 ABCC5 ACSS2 ADAMTS1 ADCYAP1 ADD3 ADGRG1 ADIRF ADM2 AGR2 AGR3 ALAD ALCAM ALDH1L2 ALDOC ALPL ANKRD22 ANTXR2 ANXA1 APOD APP ARFGEF3 ARHGEF3 ARL4A ASNS ATP1B1 ATXN1 AZGP1 BACE2 BAMBI BASP1 BCHE BCL11A BCL6 BHLHE40 BST2 C1orf116 C9orf152 CA12 CACNA1H CALCA CASC3 CASP2 CBLN2 CCDC85A CCDC9B CCNG2 CD44 CD99 CDH10 CDK14 CDK6 CEMIP CFAP69 CHD4 CHD5 CHDH CHGA CHGB CHN2 CHRM5 CHRNA3 CHST2 CIB2 CKB CLASP2 CLDN7 CNTNAP2 COL5A2 CORO2A CRYBA2 CSRP2 CYB5B CYP4X1 CYTH3 DACH1 DDIT4L DLX5 DNAJA4 DNAJC9 DOCK10 DOCK8 DYNC1I2 ECI2 ECM1 EDN2 EDNRA EFHD1 EIF1AY ELMO1 ELMOD1 ELOVL4 EMP1 EPHA3 ERRFI1 ETNPPL EVL EYA2 FAIM2 FAM110B FAM111A FAT3 FAXDC2 FGF9 FLRT2 FOXD4 FOXD4L1 GABBR2 GABRA1 GAD1 GASK1B GBA3 GCNT1 GDF15 GJA1 GLDN GLRX GNE GPNMB GPR137 GPT2 GRIA2 GUCY1A2 H1-0 HBA1 HBA2 HBE1 HBG1 HBG2 HDHD3 HERC5 HMGCS1 HMGCS2 HOXA10 HOXA9 HOXB8 HSPB6 HTR3A ID1 IDH1 IFI6 IFITM1 IFITM3 IGFBP2 IGFBP3 IGFBP5 IL17RB INHBB INSIG1 IRX3 IRX5 ITM2C KCNK4 KDM5D KIT KLF2 KLK1 KLK11 KRT19 KYAT1 LAT2 LDOC1 LIMCH1 LITAF LPAR3 LPL LRRC8A LRRN2 MAOA MAP1B MAP3K11 MAP3K5 MAPT MARCHF11 MGAT4C MIPEP MLKL MPZL2 MS4A8 MSL3 MSX2 MT1A MT1E MT1F MT1G MT1H MT1X MT2A MYLIP NAMPT NCAM2 NDRG1 NEDD4L NEFL NFAT5 NFIA NFIX NIBAN1 NKX3-1 NLGN1 NMB NPTX2 NPW NQO1 NR5A2 NRP1 NUPR1 OAF ODAD3 OGDHL OSBPL1A OSR1 OTULINL P4HA1 PAM PCDH18 PCK2 PDE9A PDLIM3 PELI2 PFKFB3 PFKP PIM3 PIP PLA2G7 PLAAT3 PLEK2 PLOD2 POU3F1 POU3F2 PPM1M PPP1R1B PPP3CA PRDM8 PRSS21 PSAT1 PTBP3 PTGER4 PTGS2 PTH2 PTPRZ1 RAB3C RAP1GAP RAPGEF5 RASD1 RBM47 RBMY1A1 RBMY1E RBMY1J RFTN1 RGS17 RHOF RHOU RHPN2 RIMS3 RIPOR2 RNLS RPS4Y1 RPS4Y2 RPS6KA2 RUNDC3B S100P SAT1 SCGB2A1 SCIN SDC4 SEMA6A SERF1B SGK1 SHISA2 SIDT2 SIPA1L2 SLC16A3 SLC25A37 SLC3A2 SLC44A4 SLC45A3 SLC5A8 SLC6A15 SLC7A5 SLC9D1 SLIT2 SLITRK4 SLITRK6 SMCO4 SMOX SNX10 SORBS1 SOSTDC1 SOX18 SOX9 SPDEF SPOCK2 SPRY1 ST3GAL1 ST7 STAT6 STC1 STEAP1 STEAP2 STK38L SYTL2 TARP TBL1X TCEAL2 TFAP2A TFF2 TMEFF2 TMEM45A TNFRSF19 TOB1 TOX3 TSPAN3 TUBB2B TXNIP USP54 VAV3 VCX VCX2 VCX3A VCX3B ZNF385B ZNF503 ZYX

Column: PROS-80-214-s002.xlsx-Blad1-Unnamed_5
Caption: Supplementary information  Click here for additional data file
Genes (483): ABCB1 ABCC5 ABHD12 ACAT2 ACBD7 ACO1 ACOT4 ACP3 ACSS2 ACTL6B ACTN2 ADD3 ADIRF AFAP1L1 AKNA ALCAM ALDH1L2 ALDH5A1 ALDH7A1 ALDOC AMD1 ANKRD22 ANTXR2 APLP1 ARFGEF3 ARHGAP44 ARL4A ARMCX3 ARTN ASNS ASS1 ATAD1 ATF4 ATP11B ATP1B1 ATP6V0E2 ATP8B2 ATXN1 AUTS2 AZGP1 BAMBI BASP1 BCAT1 BCHE BEX1 BEX2 BGN BSCL2 BST2 BUD23 C1orf115 C1orf116 C2CD2 C9orf152 CA10 CA12 CA8 CACNB3 CADM1 CADM4 CALCA CAP2 CARS1 CASC3 CBLN2 CCDC28B CCDC50 CCDC85A CCN2 CD44 CD55 CD9 CD99 CDC50B CDH3 CDK5 CDK6 CDKN2D CEACAM6 CEMIP CENPV CFAP300 CFAP69 CHAF1B CHD4 CHD5 CHGB CHRM5 CHST2 CKB CKMT1A CKMT1B CLASP2 CLDN11 CLDN7 CLIC3 CNIH2 CNKSR3 CNRIP1 CNTFR CNTNAP2 COL5A2 COL6A1 COL9A2 COLEC12 CORO2A CPNE4 CRACR2B CROT CSRP2 CSTB CTAG1A CTNNA2 CYP27B1 DACH1 DBI DCTD DCXR DDIT4 DHCR7 DLG2 DLL3 DNAJA4 DNAJB9 DNAJC22 DNAJC9 DNPH1 DOCK8 DOK6 DPYSL2 DPYSL4 DSEL DUSP6 EAF1 EBP ECHDC3 EDNRA EEF1A1 EEF1D EEPD1 EFHD1 EIF1AY EIF4E3 ENO2 EPCAM EPHA3 EPHB4 ERN1 EVL EYA2 F3 FAM111A FAM171A1 FAM234B FAM43A FAR2 FASN FERMT3 FEZ1 FHOD3 FLRT2 FOS FOSB FOXD4 FOXD4L1 FSCN1 G6PD GABRA1 GAGE12C GAGE12G GAGE12H GAGE12I GAGE12J GAGE2B GAGE4 GAGE5 GAGE6 GAL GBA3 GDF15 GFPT1 GFRA1 GHR GJA1 GLDC GLDN GLIPR2 GNB2 GNPTAB GPM6A GRB10 GRIA2 H1-0 H2AC25 H4C14 HERC5 HEY1 HMGCS1 HMGCS2 HOPX HOXB5 HOXB8 HOXC4 HOXC6 HRK HSPA5 HTR3A ID1 ID2 ID3 IER3 IFI30 IFI6 IFITM3 IFT57 IGFBP3 IMP4 INSIG1 IRX3 IRX5 ISG20 JAKMIP3 JMJD1C KCNG1 KCNG3 KCNMB4 KCNT1 KDM5D KISS1R KIT KLF2 KLF4 KLHL24 KRT8 LAD1 LAMP3 LAMTOR4 LARP6 LBH LFNG LIMCH1 LITAF LPL LRRC45 LRRN2 LRWD1 LSS LY6E LYN LZTFL1 MACIR MAEL MAFB MAGED1 MAN1A1 MAN1C1 MAOA MAP1B MAP1LC3A MAP1LC3B MAP3K5 MAPK13 MAPT MARCKSL1 MBP METRNL MFSD6 MGAT4C MIDN MKX MME MOSPD3 MT1E MT1G MT1H MVD NABP1 NCAPG2 NDN NFIB NIBAN1 NKX3-1 NKX3-2 NLGN1 NMB NOL3 NPAS4 NPR3 NPW NR2F1 NRSN1 NRXN2 NTS NUDT1 NUP88 NUPR1 NXF2 NXPH4 OCRL OSR1 P4HA1 PABPC1 PABPC1L PACSIN1 PAFAH1B3 PAQR3 PARM1 PCDH7 PCK2 PDE9A PDK4 PDLIM3 PEG10 PFKFB4 PFKP PGAM2 PIEZO1 PIP PITX1 PLA2G10 PLA2G3 PLAAT3 PLEKHG4 PLPP1 PLPP3 PLPPR2 PMEPA1 POU3F1 POU3F2 PPM1M PRDM8 PRKCA PRNP PRRX2 PRSS21 PRSS23 PRSS8 PRUNE2 PSAT1 PSME2 PTBP3 PTCH1 PTEN PTGS2 PTH2 PTPRR PTPRZ1 RAB17 RAI14 RBCK1 RBM47 RBMY1A1 RBMY1E RBMY1J RCN1 RECQL4 RFTN1 RHOF RHOU RIPOR2 RNASE4 RNF144B RNLS RPL13A RPL14 RPL37 RPL9 RPS29 RPS4Y1 RPS4Y2 RPS6KA2 RUNDC3B S100A6 S100P S1PR5 SCD5 SCGB1D2 SDC4 SDF2L1 SEPHS2 SERPINB1 SERPINE2 SERPINI1 SEZ6 SGK1 SH3BP4 SH3D19 SLC12A2 SLC1A5 SLC25A37 SLC25A40 SLC25A6 SLC27A3 SLC2A10 SLC3A2 SLC45A3 SLC5A8 SLC6A9 SLC7A2 SLC7A5 SLCO2A1 SLIT2 SLITRK6 SLTM SMAP2 SMCO4 SMOX SOD2 SORBS1 SPACA6 SPRY2 SREBF1 SRSF8 ST3GAL1 ST7 STC1 STC2 STEAP1 STEAP2 STMN1 STOM SV2A TBL1X TCEA1 TCEAL3 TCFL5 TENT5A TENT5B TENT5C TFF2 TICAM2 TM7SF2 TMBIM1 TMEM108 TMEM145 TMEM45B TMEM47 TMEM50B TMEM59L TMTC1 TMUB1 TNFRSF10B TNFRSF19 TOB1 TOX3 TPD52L1 TPST1 TRIB1 TRIB3 TRIM28 TRIM49 TRIM51 TRNP1 TSC22D1 TSC22D3 TSPAN3 TSPAN8 TUBB2B TUBB3 TUBE1 TUSC3 TXNIP USP3 USP54 VAV3 VCX VCX2 VCX3A VCX3B VCY VEGFB VMA22 VPS4B WNT7B ZBED5 ZBTB16 ZDHHC1 ZDHHC14 ZFP36L1 ZFP36L2 ZNF165 ZNF22 ZNF385B

Column: PROS-80-214.nxml--Gene_probe_symbol
Caption: To identify mechanisms behind cabazitaxel resistance, total RNA from 22Rv**1**  Genes with significantly increased expression levels (P < .05, FC > 2) in both cabazitaxel resistant cell lines; 22Rv1‐CabR1 and 22Rv1‐CabR2, in comparison to control 22Rv1 cell lineABCB1TNFRSF19NKX3‐1STEAP1CNTNAP2C7orf63MGC87042NMBRUNDC3BSTEAP2HTR3ABASP1SLC45A3CSRP2ILMN_1888359ALDOCHOXB8EYA2BAMBIPRDM8ANTXR2LPLBCHEINSIG1CKBEVLSTC1PDE9AGABRA1HMGCS1DACH1CBLN2C1orf116ILMN_1825369CDK6HERC5LOC653506CORO2ACHD5NLGN1IFITM3GRIA2ATP1B1ID1SLC25A37RAB27BFLRT2MAPTPFKPACSS2FAM189A1
Genes (46): ABCB1 ACSS2 ALDOC ANTXR2 ATP1B1 BAMBI BASP1 BCHE C1orf116 CBLN2 CDK6 CFAP69 CHD5 CKB CNTNAP2 CORO2A CSRP2 DACH1 ENTREP2 EVL EYA2 FLRT2 GABRA1 GRIA2 HERC5 HMGCS1 HOXB8 HTR3A ID1 IFITM3 INSIG1 LPL MAPT NLGN1 NMB PDE9A PFKP PRDM8 RAB27B RUNDC3B SLC25A37 SLC45A3 STC1 STEAP1 STEAP2 TNFRSF19
